Gene lists read by software from the paper's tables and supplementary files (Rummagene). Names were converted to human gene symbols, whatever the organism studied; row order is not kept.

Genes (16): EGR1 SIRT4 ICAM1 OXT HNMT HRH1 DRD4 DRD3 MAPK9 DRD2 DRD5 ACTB HRH2 HRH3 HRH4 DRD1
Column: 10549_2025_Article_7732.nxml-Table_1-mRNA

Genes (15): HRH4 DRD1 DRD4 MAPK9 HRH2 HRH1 HNMT HRH3 DRD5 DRD3 OXT ICAM1 DRD2 EGR1 SIRT4
Column: 10549_2025_Article_7732.nxml-Table_2-Gene

Genes (7): HRH4 DRD5 EGR1 MAPK9 ICAM1 HRH2 HNMT
Column: 10549_2025_Article_7732.nxml-Table_3-mRNA

Paper: PMC12133955
